Paper: PMC8275599
Source: Rummagene, which extracts columns of genes from supplementary tables. Genes are given as human symbols even where the study used another organism, and not in the table's order.

Column: 41598_2021_93715_MOESM4_ESM.xlsx-ACC_DDR-DDR; 41598_2021_93715_MOESM4_ESM.xlsx-BLCA_DDR-DDR; 41598_2021_93715_MOESM4_ESM.xlsx-BRCA_DDR-DDR; 41598_2021_93715_MOESM4_ESM.xlsx-CESC_DDR-DDR; 41598_2021_93715_MOESM4_ESM.xlsx-CHOL_DDR-DDR; and 28 more
Caption: Supplementary Information 4
Genes (229): PNKP, NSMCE1, GTF2H1, RFC5, XRCC1, ERCC8, UBE2B, POLD4, TOP3A, RAD51D, FANCD2, CDC25A, FANCC, MDC1, SMARCAD1, MUS81, PMS1, RAD51B, POLE3, MRE11, FAAP100, LIG1, ELOB, RAD51C, RPA1, WRN, FANCI, GADD45G, XPA, TP53BP1, RAD51, HMGB1, FANCM, KAT5, SMUG1, UVSSA, CHEK2, FANCG, ZSWIM7, XRCC3, RFC1, RPA2, PCNA, ERCC6, RTEL1, ATR, RIF1, DDB1, PAXIP1, POLN, POLA1, ERCC2, H2AX, TDP1, CHEK1, REV1, XRCC2, SWSAP1, MSH6, ELOC, NFATC2IP, RBX1, GEN1, ERCC3, HUS1, TP53, ERCC1, FAN1, POLD3, UBE2N, PRKDC, SMC5, EXO1, UBE2T, DCLRE1A, RNF8, XRCC6, RNF168, TCEA1, RECQL4, ABRAXAS1, RRM2B, RBBP8, RECQL, NHEJ1, POLE, HES1, MSH3, PALB2, ERCC5, MSH2, POLE4, SETMAR, XAB2, POLL, RFC4, RMI1, CDC25C, CDC5L, CLK2, SLX1A, REV3L, EME1, RAD54L, ATRIP, FAAP24, DCLRE1C, POLE2, CENPS, FANCA, RAD23B, CHAF1A, GTF2H2, PPP4C, FANCF, SMARCC1, UNG, DMC1, FANCB, PARP1, BARD1, DNA2, OGG1, PLK3, SMARCA4, MORF4L1, WEE1, LIG4, GADD45A, SLX1B, POLK, RAD23A, POLM, MNAT1, RMI2, FAAP20, RPA4, POLH, PPP4R4, TDG, SLX4, TREX1, MUTYH, RAD17, APEX1, USP1, EME2, CCNH, MGMT, BRCA2, SPRTN, SMC6, MMS19, PARG, MPG, NBN, UBE2A, PPP4R2, UIMC1, ELOA, BABAM1, GTF2H3, SHPRH, TOPBP1, POLB, DCLRE1B, RNMT, RFC3, GTF2H5, ATRX, RFC2, APTX, POLD1, RPA3, RAD50, CDK7, PRPF19, FEN1, SEM1, RNF4, BRCA1, PARP2, RAD18, CDC25B, LIG3, HELQ, RECQL5, NSMCE4A, ATM, RAD52, TELO2, RAD54B, NSMCE2, FANCE, FANCL, XRCC4, INO80, ERCC4, POLI, CUL4A, HLTF, NEIL1, WDR48, BLM, POLQ, APLF, BRCC3, RAD1, RRM2, NSMCE3, DNTT, PMS2, BABAM2, XPC, NTHL1, DDB2, RAD9B, RAD9A, HERC2, MLH3, GTF2H4, XRCC5, BRIP1, EID3, CETN2, MAD2L2, UBE2V2, POLD2, MLH1

Column: 41598_2021_93715_MOESM4_ESM.xlsx-ACC_DDR-protNames; 41598_2021_93715_MOESM4_ESM.xlsx-BLCA_DDR-protNames; 41598_2021_93715_MOESM4_ESM.xlsx-BRCA_DDR-protNames; 41598_2021_93715_MOESM4_ESM.xlsx-CESC_DDR-protNames; 41598_2021_93715_MOESM4_ESM.xlsx-CHOL_DDR-protNames; and 28 more
Caption: Supplementary Information 4
Genes (216): BRCC3, MSH6, DNTT, DCLRE1C, RAD51, CETN2, RIF1, MGMT, POLQ, GTF2H5, LIG1, DCLRE1A, PMS1, ERCC4, NEIL1, DDB2, CUL4A, XPC, BLM, UBE2B, HLTF, MSH3, APEX1, HES1, XAB2, POLN, ATM, UIMC1, TOPBP1, CHAF1A, PARG, POLK, ERCC2, CCNH, RNF4, CDC25A, FANCA, RAD23A, UNG, RFC1, POLB, MUS81, RAD50, FANCM, CLK2, PRPF19, XRCC4, XPA, FANCC, FANCE, POLM, CHEK1, RAD51C, CDC5L, MNAT1, RFC5, SLX4, RAD54B, BABAM1, RRM2, LIG3, GADD45A, FANCL, PPP4R4, RECQL4, EME2, RNF8, GEN1, GTF2H2, GTF2H3, PARP2, ZSWIM7, SLX1A, WDR48, RAD17, PPP4C, CHEK2, RBBP8, ATR, RAD52, WRN, RECQL, RNF168, CDK7, NHEJ1, RAD18, POLL, SETMAR, SMUG1, MAD2L2, UBE2T, SMC6, FAN1, MSH2, RECQL5, RMI2, RTEL1, SMARCA4, RFC4, DMC1, POLI, RFC2, NFATC2IP, POLE, ERCC3, SHPRH, FANCI, TDP1, FANCG, XRCC3, REV3L, SPRTN, RAD51D, PALB2, DCLRE1B, RBX1, DNA2, GTF2H4, RNMT, BRCA2, RPA4, BRCA1, MORF4L1, NSMCE1, POLD3, DDB1, ERCC8, RFC3, RAD54L, XRCC6, MMS19, PLK3, EME1, PPP4R2, MDC1, UVSSA, APLF, SMC5, RMI1, MLH3, PRKDC, POLD4, POLD1, XRCC1, POLD2, HERC2, OGG1, SWSAP1, USP1, RPA3, UBE2A, PNKP, REV1, POLE2, PCNA, RPA2, PARP1, XRCC5, EID3, PAXIP1, RAD9B, NSMCE2, HELQ, SMARCC1, RAD23B, MLH1, NTHL1, NSMCE4A, MUTYH, ERCC5, FANCB, MPG, ATRIP, FEN1, UBE2N, BRIP1, XRCC2, ERCC6, PMS2, TCEA1, FANCD2, POLE3, RRM2B, TREX1, HMGB1, APTX, GADD45G, CDC25C, KAT5, RPA1, NBN, EXO1, GTF2H1, TP53, RAD51B, POLE4, ERCC1, HUS1, RAD9A, SMARCAD1, TOP3A, RAD1, WEE1, POLH, ATRX, BARD1, INO80, SLX1B, TELO2, POLA1, UBE2V2, CDC25B, TDG, TP53BP1, LIG4, FANCF

Column: 41598_2021_93715_MOESM2_ESM.xlsx-ClinVar_Benign-GeneSymbol; 41598_2021_93715_MOESM2_ESM.xlsx-ClinVar_Benign-HGNC_ID
Caption: In a previous work, we described ATM, BRCA**1**  Supplementary Information 2
Genes (76): RRM2B, POLE, FANCE, FAN1, RECQL, TDP1, GEN1, CHEK1, PMS2, CHEK2, UNG, FANCB, MSH2, FANCG, FANCF, RAD51C, ERCC2, FANCL, TP53, MRE11, HERC2, BRIP1, ATM, ERCC5, BRCA1, ATR, MLH3, RAD50, RAD51D, DCLRE1B, ERCC1, FANCA, FANCD2, BRCA2, LIG4, BARD1, PRKDC, LIG3, POLH, SLX4, FANCM, XPA, PMS1, NBN, RNF168, FANCI, PALB2, RBBP8, MUTYH, RAD52, RTEL1, ATRX, OGG1, NHEJ1, BLM, SMARCA4, ERCC4, PNKP, UIMC1, TREX1, RECQL4, POLD1, MLH1, XRCC2, MSH6, FANCC, XPC, DNA2, ERCC6, DCLRE1C, ABRAXAS1, MGMT, MSH3, APTX, EXO1, WRN

Column: 41598_2021_93715_MOESM2_ESM.xlsx-ClinVar_Benign-Ref_Gene
Caption: In a previous work, we described ATM, BRCA**1**  Supplementary Information 2
Genes (75): FANCL, PMS1, XPA, BRCA1, FANCG, MSH2, BRIP1, MSH6, XRCC2, POLD1, TP53, RRM2B, BIVM-ERCC5, FANCI, APTX, MRE11, FANCE, WRN, BLM, HERC2, RECQL4, BRCA2, FANCF, EXO1, RBBP8, DNA2, FANCD2, RAD52, PMS2, PRKDC, MUTYH, LIG4, UNG, DCLRE1B, ERCC4, CHEK2, CHEK1, SLX4, RAD51C, MLH3, RNF168, ATR, TREX1, NHEJ1, MLH1, MGMT, FANCC, ERCC1, PNKP, FAN1, RAD50, NBN, RTEL1, RECQL, LIG3, SMARCA4, PALB2, UIMC1, FANCM, ABRAXAS1, POLE, RAD51D, POLH, BARD1, ERCC6, OGG1, ATM, XPC, ATRX, FANCA, FANCB, DCLRE1C, ERCC2, GEN1, TDP1

Column: 41598_2021_93715_MOESM2_ESM.xlsx-ClinVar_Pathog-GeneSymbol; 41598_2021_93715_MOESM2_ESM.xlsx-ClinVar_Pathog-HGNC_ID
Caption: In a previous work, we described ATM, BRCA**1**  Supplementary Information 2
Genes (89): UBE2A, CHEK2, POLH, BRCA1, NHEJ1, BARD1, RAD51, MLH1, NSMCE2, GTF2H5, RAD51C, MSH2, TREX1, DCLRE1C, ERCC4, MLH3, RAD50, XRCC2, WRN, XRCC4, REV3L, FANCF, INO80, ERCC2, PALB2, FANCC, ATRX, ERCC6, ABRAXAS1, RBBP8, DNA2, RRM2B, ATM, DDB2, EXO1, HERC2, BRIP1, ATR, RECQL4, FANCB, RAD51D, UBE2T, RECQL, XRCC1, TP53, UNG, SLX4, TDP1, RAD54L, FANCA, BLM, APTX, ERCC5, FANCI, ERCC8, FANCL, RTEL1, FANCM, MSH3, PNKP, PRKDC, SPRTN, MAD2L2, POLE, ERCC1, POLA1, NTHL1, PCNA, POLD1, MSH6, MRE11, UVSSA, TELO2, FANCG, PMS2, NSMCE3, FANCD2, LIG4, MUTYH, XPA, ERCC3, FAN1, RNF168, NBN, SMARCA4, FANCE, TOP3A, XPC, BRCA2

Column: 41598_2021_93715_MOESM2_ESM.xlsx-ClinVar_Pathog-Ref_Gene
Caption: In a previous work, we described ATM, BRCA**1**  Supplementary Information 2
Genes (88): XRCC1, XPA, PNKP, ERCC1, UBE2T, FANCL, FANCE, RECQL4, FANCA, MLH1, RTEL1, XRCC2, BRIP1, REV3L, SLX4, RAD51D, MSH3, SMARCA4, NBN, DCLRE1C, BIVM-ERCC5, ABRAXAS1, ERCC6, MSH6, POLA1, APTX, MRE11, WRN, FANCG, FAN1, ATR, FANCF, RAD51, ATRX, BRCA1, GTF2H5, LIG4, MUTYH, RAD51C, TOP3A, UNG, ERCC2, UBE2A, HERC2, ERCC5, PRKDC, CHEK2, POLH, ATM, ERCC3, BLM, NSMCE3, FANCM, BRCA2, PCNA, XPC, RRM2B, RAD54L, TDP1, NSMCE2, RNF168, FANCB, POLE, FANCD2, BARD1, SPRTN, FANCI, DNA2, TP53, UVSSA, MLH3, INO80, POLD1, PALB2, XRCC4, PMS2, NHEJ1, DDB2, MAD2L2, ERCC8, ERCC4, MSH2, RAD50, RBBP8, TREX1, FANCC, RECQL, TELO2

Column: 41598_2021_93715_MOESM2_ESM.xlsx-ClinVar_VUS-GeneSymbol; 41598_2021_93715_MOESM2_ESM.xlsx-ClinVar_VUS-HGNC_ID
Caption: In a previous work, we described ATM, BRCA**1**  Supplementary Information 2
Genes (92): BRIP1, ERCC5, XRCC2, TP53, PRKDC, UNG, WDR48, POLH, MLH3, POLD1, CHEK2, DMC1, RMI1, PMS2, XRCC4, TREX1, FANCB, FANCG, FANCF, ABRAXAS1, PMS1, TELO2, TOP3A, NTHL1, XPC, FAN1, FANCC, SLX4, ERCC2, POLA1, ERCC3, UBE2A, TDP1, RTEL1, GEN1, ERCC8, RAD51C, FANCM, RRM2B, RAD51, LIG4, BARD1, ERCC4, BRCA1, XPA, DNA2, CDC5L, PNKP, MSH6, FANCD2, HERC2, CHEK1, FANCL, LIG1, RECQL4, LIG3, ATM, WRN, RAD51B, DCLRE1B, BRCA2, ATR, FANCE, DCLRE1C, ERCC6, DDB2, SMARCA4, NBN, MLH1, FANCI, XRCC1, RAD51D, RAD50, POLE, RBBP8, PARP1, NEIL1, APTX, PALB2, FANCA, RECQL, ATRIP, MRE11, MUTYH, ATRX, SMARCAD1, BLM, NHEJ1, ERCC1, MSH2, MSH3, INO80

Column: 41598_2021_93715_MOESM2_ESM.xlsx-ClinVar_VUS-Ref_Gene
Caption: In a previous work, we described ATM, BRCA**1**  Supplementary Information 2
Genes (88): GEN1, XPC, BLM, ATM, DCLRE1C, RAD51D, LIG1, RAD51, BRIP1, SMARCAD1, TP53, WRN, BARD1, SLX4, RBBP8, APTX, MLH1, NBN, RECQL, TOP3A, TREX1, PALB2, MUTYH, FANCA, RAD51B, MSH2, FANCD2, DMC1, INO80, ERCC2, PRKDC, MLH3, TDP1, PMS1, MSH6, BIVM-ERCC5, NHEJ1, ABRAXAS1, PNKP, ATR, FANCG, CDC5L, ERCC8, LIG4, TELO2, FANCM, ATRX, POLH, DCLRE1B, MSH3, POLE, FAN1, FANCC, FANCB, PMS2, POLA1, RRM2B, DNA2, UBE2A, DDB2, POLD1, RTEL1, RECQL4, FANCE, RAD51C, CHEK2, HERC2, XPA, ERCC1, ERCC3, NTHL1, CHEK1, UNG, MRE11, FANCI, FANCL, LIG3, ATRIP, ERCC6, ERCC4, SMARCA4, BRCA2, RAD50, PARP1, BRCA1, WDR48, XRCC2, FANCF

Column: 41598_2021_93715_MOESM2_ESM.xlsx-COSMIC_Metastatic-Gene_name
Caption: In a previous work, we described ATM, BRCA**1**  Supplementary Information 2
Genes (160): HLTF, TELO2, FAAP100, EME1, GEN1, RAD51D, POLD3, POLM, FANCI, DCLRE1C, DDB1, FANCB, XAB2, XRCC6, DDB2, TP53BP1, RAD54B, GTF2H4, POLE4, XRCC5, INO80, PRPF19, WRN, MLH1, PMS1, MGMT, PNKP, DNTT, XPC, BRCA2, POLE, FANCE, ERCC5, CDC25B, RFC4, PPP4R4, APLF, MSH6, PMS2, MDC1, MAD2L2, DNA2, REV3L, RAD51B, PARP1, BRCC3, GTF2H1, POLI, FANCM, CDC25A, FANCC, CETN2, POLA1, MUTYH, BRCA1, USP1, BARD1, FANCF, RAD50, TCEA1, FANCA, SMARCC1, POLE2, CDK7, MLH3, RAD23B, PPP4R2, ERCC2, BABAM2, XRCC4, REV1, ATR, GADD45A, TP53, ATRX, DCLRE1A, TOPBP1, ERCC4, CHEK1, BRIP1, FAN1, UVSSA, FANCG, PLK3, GTF2H3, DMC1, ATM, CDC5L, LIG1, RAD23A, LIG4, POLK, SMC5, SETMAR, NHEJ1, RECQL5, ERCC1, MSH2, ATRIP, FAAP20, GTF2H5, WDR48, APTX, FANCD2, RRM2B, PALB2, XRCC1, POLD1, POLN, PCNA, HERC2, SMARCA4, WEE1, LIG3, MORF4L1, XRCC2, ERCC3, CDC25C, RNF168, RAD9B, RFC1, RPA1, RPA4, RAD54L, POLL, RAD52, NBN, CLK2, POLH, RTEL1, RAD51C, DCLRE1B, PAXIP1, SLX4, NTHL1, RIF1, ABRAXAS1, RECQL4, MPG, RAD51, RFC2, PRKDC, MSH3, MRE11, KAT5, APEX1, CHEK2, TDG, CHAF1A, TOP3A, BLM, RAD18, TDP1, BABAM1, HES1, HUS1, RBBP8, PARG, POLQ, ERCC6

Column: 41598_2021_93715_MOESM2_ESM.xlsx-COSMIC_Primary-Gene_name
Caption: In a previous work, we described ATM, BRCA**1**  Supplementary Information 2
Genes (217): FEN1, NHEJ1, FAN1, PAXIP1, PPP4R2, XRCC3, ATR, HELQ, DDB2, PPP4R4, RPA4, XAB2, POLD4, DCLRE1B, SMC6, XRCC2, PARP1, HES1, RECQL5, NBN, XRCC6, NTHL1, RIF1, POLD3, GADD45A, RAD51B, FAAP24, KAT5, BRIP1, UBE2N, SMARCA4, REV3L, NSMCE4A, PLK3, ERCC1, PRKDC, POLE3, RAD9A, SHPRH, PPP4C, RFC3, FANCA, FAAP100, ERCC4, CDK7, XPC, DDB1, WEE1, TREX1, ERCC3, BABAM2, LIG4, POLQ, LIG3, NSMCE2, RAD54L, POLE2, MRE11, TDG, CHEK1, SETMAR, EID3, PMS1, TOPBP1, FANCL, TELO2, BRCC3, XRCC4, EXO1, RAD1, RNF168, MMS19, POLI, POLD2, EME2, RAD50, FANCC, RECQL4, RPA2, MUTYH, MPG, GTF2H3, MAD2L2, POLA1, BRCA2, CLK2, LIG1, PALB2, BRCA1, HLTF, RTEL1, RFC4, FANCB, SMUG1, FANCI, RAD51D, HERC2, TP53, DMC1, RMI1, RAD51C, POLL, BARD1, MNAT1, POLM, CDC25B, RNF8, PARG, SLX1A, FANCD2, ATRIP, UBE2B, FANCG, POLK, RAD52, MGMT, INO80, BLM, DNTT, CDC25C, RNMT, UBE2T, APEX1, MSH6, TP53BP1, RPA3, TOP3A, WRN, CUL4A, GTF2H1, BABAM1, FANCE, REV1, RAD54B, ZSWIM7, RFC2, XPA, APLF, NFATC2IP, NEIL1, RFC5, RFC1, GEN1, RBX1, ERCC6, ERCC5, UNG, RAD18, RRM2, SPRTN, XRCC1, MLH1, CCNH, SLX4, MLH3, MORF4L1, FAAP20, UVSSA, SLX1B, RAD23B, MSH3, GTF2H5, POLN, UIMC1, CETN2, RAD51, POLB, TCEA1, NSMCE3, GTF2H4, OGG1, PARP2, RECQL, EME1, ABRAXAS1, CDC5L, DCLRE1C, SMARCC1, ATM, POLE, MDC1, ERCC8, NSMCE1, APTX, SWSAP1, UBE2V2, PNKP, RRM2B, USP1, RNF4, RBBP8, DCLRE1A, SMC5, RAD17, FANCM, XRCC5, HMGB1, TDP1, WDR48, RPA1, RAD23A, MUS81, CHAF1A, FANCF, POLD1, RAD9B, PRPF19, POLH, HUS1, CHEK2, UBE2A, PMS2, ATRX, DNA2, ERCC2, CDC25A, MSH2

Column: 41598_2021_93715_MOESM5_ESM.xlsx-ACC_nonDDR-non-DDR; 41598_2021_93715_MOESM5_ESM.xlsx-BLCA_nonDDR-non-DDR; 41598_2021_93715_MOESM5_ESM.xlsx-BRCA_nonDDR-non-DDR; 41598_2021_93715_MOESM5_ESM.xlsx-CESC_nonDDR-non-DDR; 41598_2021_93715_MOESM5_ESM.xlsx-CHOL_nonDDR-non-DDR; and 28 more
Caption: Supplementary Information 5
Genes (1162): DCAF17, HDLBP, TRIM37, NAE1, CHLSN, CABYR, TNKS, PELP1, MTA1, GPS1, WRNIP1, PCGF1, DTL, SART1, CTDP1, GZMA, ASB9, SCAMP3, DNTTIP2, HELB, MYBBP1A, ASB1, FKBP5, ATF7IP, H2AB3, ORC5, LTN1, FAM219A, HOMEZ, HNRNPA2B1, UBA7, LMO7, NEK11, G6PD, SLF1, H2BC8, TANC2, IRS4, INTS3, CSNK1A1L, BANF1, SMC1A, ZBED1, UBE3A, ETV1, WASHC4, GTF2A1, HOXA4, KBTBD4, RND3, HNRNPR, TRIM31, TAF1B, HSF1, TUBA1C, ATP5F1A, SOCS5, VRK1, ANAPC5, COMMD1, CUL4B, ZFR2, BRSK1, SIRT3, PSIP1, ZCCHC8, PHRF1, PPP1R10, TULP2, SMARCC2, ISY1-RAB43, UBE2E3, ELOA2, AQR, KDM4B, USP43, RNASEH1, H2AC16, SIRT6, PHLDA3, CDC27, KIF1C, RBBP7, ORC1, SUMO2, ANAPC2, TAF12, PCCB, CCNB1, ALDH7A1, COPS4, ATMIN, TLE1, GTF2E1, UMPS, DRC1, USP8, DDX19B, TNKS2, ASB4, H2AB1, CIRBP, KLHL25, ZNF639, NRDC, LMNB1, DNAJB13, MAST1, NUCLEOLIN, KRT4, TCERG1, RFWD3, GPN3, TGM3, ROCK1, RNF144A, KPNA3, PHF1, DMWD, NIPBL, SMARCD1, RRN3, PARP14, IL24, NACC1, TAF10, SNW1, SUPT6H, ATXN3, NOTCH1, RNF146, WDR5B, HNRNPDL, TRAP1, COP1, CKAP4, MIB1, CCDC12, MYOF, COPS7A, PBRM1, CEBPB, ARIH2, TRIM32, ZBTB14, TSC22D1, NCF4, ANAPC7, TTF1, HSP90B1, ASB7, ABHD10, YEATS4, PIF1, HIF3A, RBM14, SMARCE1, NONO, KDM4C, PSMG1, HORMAD1, TRMO, CCDC6, APBB1, ISG15, RAB40B, ANAPC4, H3-3A, ABTB2, TAGLN2, POLR2A, FUBP1, KHSRP, MAP3K6, SELENBP1, CDK12, UBR4, GINS4, ANXA6, POLR1A, ZFYVE19, H3C6, USB1, WRAP53, EMC2, GFI1, ACTBL2, MACROH2A1, SFR1, BAG2, TMPRSS2, EYA2, NUMA1, UBE2D1, SUPT4H1, ZSCAN1, LACTB, ATAD3B, DNAJC7, PRIMPOL, GMCL2, LMAN2, HNRNPCL1, PARP9, CAPZA1, H2AC25, CHRAC1, BTAF1, GCC2, KLHL2, RNF20, PIDD1, GINS2, PSMD11, PRAME, IBTK, MAP7, TERF1, HOXB4, CDK20, ABL1, AGAP3, PAF1, AICDA, ERCC6L, LRRC41, CREBBP, MED17, H4C6, CGNL1, GZMK, GREB1, HOXC4, HDGF, MTREX, ZEB1, MACROD1, PTTG1, EP400, BCR, CDC16, CRBN, RNF11, MEX3B, POLDIP2, H2AC15, TP73, UBB, PSMC1, FLII, SRPX, ZBTB32, ZNF638, H3C13, ASB8, LUC7L, PTBP3, APH1A, DAZAP1, OSGIN1, EHF, PCCA, H1-1, RNGTT, CTSD, RUVBL2, SNRPB, REXO2, KLC3, ASB5, ADAM22, PURA, POLR2I, H2BC14, CCDC174, UHRF2, UBE2D3, CDKN2AIP, KIF1B, TP53I3, SKP2, USP17L2, RASGRF1, ANTKMT, RCN2, DAB2IP, ZNF277, LIMS1, TUBB6, G3BP2, USP42, GTF2B, FZR1, USP5, DDX3X, DCAF10, PPP4R3A, YTHDF2, KAT2A, TIMELESS, MAST3, SFRP2, TFF1, CRTC3, CIAO2B, H2AC6, BRWD3, ASCC2, HBS1L, NPC2, SETX, TMSB4X, RNF166, HDX, INTS2, PIAS1, CENPB, THRB, RAG1, ZBTB7C, DHX8, POLR2K, MTHFD2, EP300, WDR18, SPIDR, MAGEE2, UBE2L6, HAP1, FEM1B, HMGA1, PRDM14, H2BC12, PHGDH, H2BC1, UBE2M, PSMD13, KIN, DSCC1, GEMIN5, FKBP3, ZSWIM8, RPAP3, RAVER1, DAXX, SHLD2, DDX1, ILF2, H2BC3, IKZF3, CENPX, CBX4, PSMD7, THRA, PBK, HUWE1, TMPO, NUDT6, CSTF1, SLC25A13, PRIM1, UBE2V1, BEND3, POLR2D, YLPM1, ERGIC1, KAT7, LEF1, ATAD5, UFD1, UBE2R2, MAGED1, MAGEH1, LARP7, PER3, TLK1, PGK1, DCPS, OTUD1, COPS8, SPSB4, MARK2, SUMO1, EMD, H2AC21, EIF2D, PAK4, MORF4L2, PRIM2, ING1, DNTTIP1, CAPRIN1, CAPN11, FASN, MAP3K20, NFX1, UBE2D2, CCNA2, NPLOC4, RASSF1, CAVIN1, PHIP, ZNF598, SHLD1, ZFR, ISY1, EGR1, KIF23, RASSF8, AKIRIN2, RAD21, RCHY1, LUC7L3, H3C7, BAG5, CDKN1A, H4C1, BTBD6, RNF115, NR5A1, FAM133B, POLR1C, DDA1, KCTD7, ARID1A, S100A8, CTR9, EYA3, PPM1G, KBTBD8, MSL2, CCNE1, CCDC106, ORC6, PYHIN1, MCM8, DCAF16, PDX1, TOP2B, SLC25A22, H2AC7, RC3H2, ZBTB33, HMBOX1, OBSCN, TFAM, H2AC1, GGN, SOX30, RBM39, DDX46, ODR4, COPS3, DIDO1, TRIM27, TAF1C, UBR1, KAT14, ZER1, YY1, YTHDF1, ANXA2, LRRC47, ASF1A, RBM27, RTCB, NSD3, SCAF4, PSME3, UBR5, MYL12B, HMCES, AKAP12, FBXL5, APC, KMT5A, PPARG, USP36, BRSK2, CBX3, SMARCA5, MAT2A, BID, TTC5, GTF2H2C_2, INPP1, DNAJA3, AIM2, SAMHD1, H2AC11, IGBP1, E4F1, MAPKAP1, ZBTB17, RBM48, PML, WDHD1, TLN2, RBL2, INTS1, ETHE1, PGA5, MARK3, ABLIM3, MTMR3, BRD8, RRBP1, MAGEB1, TRIM23, UGGT1, H3-3B, ORC2, RALGPS2, LRIF1, CCNT2, STRBP, RICTOR, UBE2E1, STRAP, CDC34, CDC6, FBH1, KCTD13, KPNB1, LDHB, TICRR, AIFM1, DLC1, RWDD4, COPS5, TAF13, LAS1L, SIRT1, ENAH, SUMO3, ZC3HAV1, SOCS1, IP6K1, MAGEC2, H2BC18, PSMD8, CENPA, HSPA4, NEURL4, CLSPN, COPS9, DCUN1D3, NELFB, HMGN1, HOXB7, KPNA2, HNRNPUL2, WDR76, MCRS1, BIVM-ERCC5, TAF2, RAB40C, TAF7, GRK5, H2AZ1, SYCP3, CDK1, DMAP1, PELO, CST4, CETN3, RBBP5, MCM6, STK11, GTF2I, HSPA9, ASF1B, H2BC11, H2AC20, SMC1B, PLA1A, SERPINB12, TBP, USP28, DCUN1D1, POU2F2, XRN2, NUDT16L1, PPIE, SLCO4A1, USF1, NEK1, RADX, ZNF597, MECP2, H3-4, MAK16, RNF111, POU5F1, BAP1, ACTL6A, JMJD1C, BCKDHB, FGL1, ATAD3C, TWNK, WNK1, DCK, PPP5C, U2SURP, HJURP, ZHX1, USP17L1, PSMC2, LRR1, MYB, LIMCH1, ASB18, RHNO1, PGBD3, TDRD7, UVRAG, CEP126, POLR2B, PRRC2A, UCP3, CCDC39, RC3H1, CHAMP1, CDKN2C, TOPORS, TIAL1, KIAA0930, ARHGEF2, UBE2NL, ORC4, MAPK8, ERG, GP1BA, ATF2, MX1, DNAJB5, UNC119, ZFP36L2, TCF7L2, RBM26, WNT7B, POLR2F, PGA3, NASP, PSMD3, CDK11B, TERF2, ADAR, MIDEAS, PSD3, TUBB4B, TOP1, ASB10, RNF7, ZC3H18, GTF2H2C, TAF11, YJU2, ETS1, SUPT16H, FOXO6, LRRC14, FOXO4, TAF4, E2F1, EPB41L3, FOXO3, USP2, RPRD2, ADD1, AAMP, MASP1, CHTF18, PPP2R5D, RASSF2, ZNF525, PEDS1, BTBD1, CDK8, TTLL12, CORO7, ANP32B, SP1, BICRAL, GPN1, COPS2, STAG2, KAT8, GALK2, SLF2, CYLC2, UBA6, ORC3, LMO4, SKIL, POU2F1, FOXB1, SRRM2, ECT2, UBA3, KRT85, PPFIA1, EXD2, AMOT, DHX36, ARL3, FOXD3, OLA1, UBE2W, SUPT5H, TOR1AIP2, DNAJA1, DCTPP1, CCNE2, PARP12, DDX17, EXOSC8, KLHL11, TCOF1, CDC14B, CCNO, NT5C2, NSD2, QPCT, CFAP52, ZYG11B, FRYL, PCMTD2, FUCA1, SOCS4, TBC1D4, H2AC18, MDM4, CPSF2, GTF3C2, KBTBD13, HNRNPU, GTF2F2, GTF2E2, DNAJA2, TEX10, APOBEC3G, H2BC17, LRRC39, HEXA, LTO1, GLI1, YTHDF3, ANKHD1-EIF4EBP3, TOP2A, TPX2, SSBP1, MSI2, GCFC2, HINFP, BRWD1, TERT, GPHN, BRD7, SFPQ, POLR2G, DCUN1D5, RAG2, SMARCA2, DNAJB1, ITIH5, ARHGAP25, MCM7, RAI14, SHKBP1, HECTD1, CDKN1B, H4C11, MDM2, WASHC5, POLR2L, DET1, TFAP4, CDK2, MARK1, AKIRIN1, NELFA, POLR1H, USP20, SMARCAL1, PDE12, CKB, TFCP2L1, TUBB3, DSP, HNRNPUL1, TUBB, ZNF35, HIF1A, CBX1, ANAPC1, H2BC4, POLR2H, TIPIN, ASB11, CCDC124, HPS5, PTPN4, H2AC12, SRP72, CCAR2, STN1, H2AC17, CBFB, FLNA, POLR1G, ZNF830, RNF128, SCAF8, H2AJ, LMNB2, COPS6, TRIP13, DCAF15, NCAPG, CST6, BCL7C, GTF2A2, MTA2, TNFAIP2, PANK2, FOXP1, RBM3, PRPF39, SKIC8, DDX19A, GEMIN4, GTF2F1, YBX3, ARHGEF28, PSMB4, H2BC15, UBR3, ASB16, ELP1, GMPS, TAF1A, PPM1D, SBDS, THRAP3, ANG, DCAF1, TUBB1, LOC102724594, SUPT3H, CBX5, CD99L2, H2AC13, TFCP2, CIAO2A, HNRNPH1, POLR1F, CDK9, HPRT1, H2BC5, SYNCRIP, NELFCD, LCMT1, CEP57L1, H2BC9, BRD4, PGRMC1, SPSB2, DYRK1A, TRIM28, KCTD17, TRA2B, KLF1, POLR2E, DNMT3B, PSMC4, PSMC5, WWC1, RTF1, DHX9, CCDC180, SOCS7, CDC45, LARP1, MELK, RAD51AP1, DCAF7, TBC1D1, IKZF1, CDS1, H2AC14, POU5F1B, CHFR, TEP1, TTI2, STAG1, SRSF10, EXOSC7, TUBB8, WDR82, MIDN, UTY, UBTF, PIAS2, PYCR3, BCCIP, SOCS6, DIO2, TRIM33, TRAIP, H2BC21, ELL, NCOA3, SF3A1, DNAJA4, CASP3, GHR, HOXD4, AGAP1, SCAI, MPRIP, CCDC88A, MCPH1, GADD45B, FRMD6, WSB1, PCBD1, WSB2, HSPA14, FOXA3, E2F3, UBP1, SNRPD3, PGR, KRT3, CHD4, TAF15, INTS12, POLR2J, TUBA3C, H4C3, PHF10, PTPN14, TADA3, SYN2, NRBP1, MCM10, ZNF135, SLFN11, CNTN4, SPATA2, USP7, H1-2, BAZ1A, COPS7B, HUS1B, AR, UHRF1, H4C14, NELFE, DCAF11, CGGBP1, NAT2, RADIL, GINS1, FSCN1, RNF126, ARID1B, RPS19BP1, WDR33, H2AC4, KCTD10, TRAPPC11, OGDHL, NF2, ARID2, TINF2, CDC73, BACH1, CDC7, GPATCH4, SMARCD2, PCLAF, INTS6, H3C1, SLC25A23, CDK4, DENND4A, SPSB1, NOLC1, SRSF1, CIAO1, LRATD2, POLA2, SLX4IP, CHAF1B, PURB, HNRNPA0, ZBTB8A, IGFBP3, TONSL, H2BC26, MSH5, DDX25, MAT1A, BAZ1B, CCND1, RBM25, H3-5, SF3B3, HIC2, KRT76, FLG, POLR2C, TRA2A, KLHL20, HSPB1, RPS27A, ZC3HC1, H3C14, PIAS4, USP37, ASB14, TTI1, RABL2A, MSL1, MCM3AP, RBM7, SNRNP200, KANK1, BRPF1, P2RY8, DBF4, TOP1MT, ATAD3A, INTS10, ZBTB10, CHD1L, ITPRID2, ABCF1, RBM10, VCP, NF1, CDKN2A, MCM4, TIPRL, CIAPIN1, TAF4B, DNAJC9, KDM4A, PADI1, SESN1, SMC3, TRMT1L, TNK1, MTA3, PSD2, BCKDHA, ASB13, EYA1, OSBPL3, BAAT, ASB2, SPTAN1, AIRE, TRIM25, CCNK, ZNF24, DYRK2, GMCL1, FOXE1, POLR1B, PLEKHA8, OSBP2, DCUN1D2, CDK16, CREB1, TAF1L, BCLAF1, SYMPK, E2F4, PRDX1, AP1B1, KATNA1, LMNA, DTYMK, LEO1, UBXN1, RARA, H2BC13, NOP10, KIF13B, POLR1E, MYO1D, UBE2E2, DNMT1, DPPA4, SORT1, WDR55, SF3B2, KLHL21, USP24, RTRAF, VPS13C, MAGEA1, RBM4, KLHDC2, UBA52, TSC1, SSRP1, CELA2B, PGK2, MAGED2, CDT1, CEP164, PGAM5, NTPCR, PAXX, ASB17, SRCAP, AKAP8, DDX20, UBXN7, AKAP11, KLHL9, H4C15, PLEKHA4, MATR3, PLEKHO2, DCUN1D4, L3MBTL2, MAST2, TERF2IP, NCOA6, MYO7A, SNRNP40, TAF1D, CAMKK1, AKR7A2, OTC, CCNT1, NR1H4, MAP4, CLOCK, MSH4, SENP3, DDIT4, ABRAXAS2, PHAX, TAF3, MCM3, FAM9B, NR3C1, SNAI1, KLK3, UBE2I, PLK1, BAX, ERC1, ZYG11A, UBE2L3

Column: 41598_2021_93715_MOESM5_ESM.xlsx-ACC_nonDDR-protNames; 41598_2021_93715_MOESM5_ESM.xlsx-BLCA_nonDDR-protNames; 41598_2021_93715_MOESM5_ESM.xlsx-BRCA_nonDDR-protNames; 41598_2021_93715_MOESM5_ESM.xlsx-CESC_nonDDR-protNames; 41598_2021_93715_MOESM5_ESM.xlsx-CHOL_nonDDR-protNames; and 28 more
Caption: Supplementary Information 5
Genes (1042): DCAF11, PRPF39, CBX4, MARK2, POU2F1, MORF4L2, FLG, TONSL, INTS6, SBDS, TFCP2, MSI2, CPSF2, CUL4B, CDC45, TADA3, PTBP3, PLEKHA4, GINS4, EHF, LRIF1, FLNA, UBE2E1, DNAJB13, POLR1G, RBM26, ERG, ETV1, RAD21, G6PD, TTI1, ZC3H18, RPS27A, DNTTIP2, KIF13B, ZSCAN1, MARK3, ZYG11B, BRSK2, RNGTT, CTR9, ATF7IP, CDS1, ENAH, PSD3, PGA5, ISY1-RAB43, SCAF8, CST4, PTPN4, EYA3, EYA1, PRAME, TGM3, PHF10, TUBB, BRD7, SIRT3, CKAP4, GHR, PRIM1, KAT7, OSGIN1, PIAS4, DAXX, TUBB1, RADIL, ASB16, CDK20, CDC16, TAF11, BCL7C, KRT3, POLR1H, USP7, HUS1B, SRCAP, HIF3A, FKBP3, RALGPS2, POLR2H, HOXD4, GCC2, TERT, ERC1, TRA2B, ADAR, GTF2H2C, HSF1, GCFC2, ZBTB7C, CCNK, ACTBL2, KLK3, PGRMC1, COPS7A, HNRNPUL2, ASB8, CDKN1B, HSPB1, DNAJB5, USP2, OTUD1, VPS13C, TFCP2L1, AKAP12, CORO7, UBE2L3, CLOCK, ZER1, PGBD3, SUMO2, ANAPC7, SRSF10, SUMO1, PPP2R5D, USP24, DDX1, UHRF1, CDKN2AIP, LUC7L, NUDT6, TIMELESS, CEP164, AR, PSMG1, GTF2F2, SFPQ, OSBP2, ZBTB17, MSH5, TSC1, MYB, DSP, SENP3, BCLAF1, DDIT4, RASSF2, TRAP1, FOXB1, MYOF, CRTC3, NF1, PGK2, BIVM-ERCC5, INTS3, KCTD7, ARID1B, CDKN2C, CCDC124, VCP, THRAP3, E4F1, UBTF, KLHL11, RASGRF1, ASF1A, LRRC41, CCNO, ANXA2, HNRNPR, BCCIP, POLR2F, CCND1, CIRBP, CELA2B, ASB7, FSCN1, E2F4, MAST1, DHX36, HPS5, TAF4, DCUN1D1, SOCS7, HMGA1, MCM8, USP20, GADD45B, HNRNPH1, EPB41L3, PAF1, NR5A1, KRT85, SESN1, SMARCC2, USF1, SUPT16H, CDKN1A, UBR1, CDK8, KIF1C, GP1BA, UBE2NL, INTS12, UBP1, PRDM14, PSD2, HNRNPA0, VRK1, BRWD3, AICDA, ORC2, WDR33, ANAPC5, XRN2, WWC1, DDX19A, ZC3HC1, E2F1, TIPIN, STAG2, TAF1D, FLII, DCAF15, WDR82, DHX9, CCDC174, SERPINB12, LMNA, PSMD13, SMARCE1, MAGEH1, SPTAN1, GMPS, CDK1, SUPT4H1, DCAF7, AKR7A2, TINF2, BTAF1, TOPORS, SP1, APH1A, EYA2, GEMIN5, NOTCH1, COMMD1, LMAN2, BCKDHB, HNRNPUL1, PHLDA3, TRA2A, RND3, TRIM27, HOXB7, MASP1, UBA7, UBR3, TBC1D1, SOCS6, LCMT1, ASB1, USP36, ARL3, SNRPB, UHRF2, SOCS1, GTF2A2, DCAF17, ARHGAP25, FOXO6, RBM39, CTDP1, DSCC1, MTA3, CHAMP1, USP28, TAGLN2, WNT7B, ATAD3A, ZC3HAV1, AKAP11, MAGEA1, IL24, TUBB6, MPRIP, UNC119, PEDS1, PIAS2, RRN3, MTMR3, KRT4, NR1H4, RC3H2, TCOF1, ATMIN, SYN2, PTPN14, EMD, INPP1, L3MBTL2, FAM9B, HSPA4, TAF1A, MCM7, CDC34, DMWD, PHIP, TNKS, ARID2, RAI14, MARK1, WSB2, MTA2, JMJD1C, ATAD3B, TOP2B, SYCP3, ASB2, NCAPG, CCDC88A, NPLOC4, NOLC1, DTYMK, HMGN1, ZNF830, YEATS4, CBX5, BAG5, COPS5, HBS1L, DYRK1A, LIMCH1, SFRP2, PANK2, MCPH1, RPRD2, INTS2, NIPBL, RBM25, GTF2A1, HNRNPU, MCM3, PCMTD2, ASB11, POLR2A, CDC14B, ELL, KCTD17, KAT2A, TSC22D1, DDX46, KBTBD13, TAF10, AQR, TTF1, RASSF8, PSMB4, SOCS5, UBR4, APBB1, LUC7L3, SPATA2, ZNF638, UBR5, SLCO4A1, ASB13, FUBP1, LACTB, COPS7B, PCGF1, RFWD3, PYHIN1, WDR76, ACTL6A, DCPS, CDC6, RAB40C, TAF13, PSMD3, RAB40B, UBA3, TLK1, FOXE1, TRMT1L, USP37, RCN2, POLR1E, RAD51AP1, CCDC39, PSMD11, SART1, CNTN4, EXOSC8, RNF111, SF3B2, POLR1F, UMPS, RAG2, TAF12, GTF2E1, KLHL9, ERGIC1, COPS4, ABL1, CDC27, CYLC2, TRIM31, YY1, OGDHL, HDGF, IKZF3, PPP1R10, PPP5C, HOXB4, PHRF1, TANC2, CEBPB, MAGED2, ARHGEF28, ZHX1, SMARCD2, ADAM22, GALK2, LMO7, TUBB8, ASB5, SPSB2, ATF2, RNF128, PSMC1, FEM1B, FASN, TAF4B, RBM14, SPSB1, CSTF1, RBM27, DDX25, SORT1, UBE3A, CDC73, PPM1D, PBK, MAGEC2, LRR1, DNAJC9, SYNCRIP, DNAJA4, SMARCD1, INTS10, UBE2M, CCNA2, TIAL1, ZBED1, SIRT1, NCF4, ABHD10, SAMHD1, UBA6, G3BP2, ASB10, GTF2I, TMPRSS2, PGR, CDT1, SHKBP1, MATR3, ZEB1, MECP2, BCKDHA, BRD4, CDK11B, SRSF1, DENND4A, PSIP1, HSP90B1, HOMEZ, DIO2, TAF15, MDM2, YTHDF3, DDX17, PPM1G, TMSB4X, FAM133B, KIF23, DMAP1, PPIE, CGNL1, EMC2, TLE1, KIN, KATNA1, IGFBP3, DNAJC7, ILF2, KDM4C, AKIRIN1, PAK4, NTPCR, CDK12, ISY1, TERF2, ZNF277, OSBPL3, SLC25A23, PDE12, SRP72, TTC5, NEK1, KPNA3, MCM4, ZFR, DDX20, SLFN11, TAF1B, SUMO3, THRB, HJURP, MYL12B, GTF2B, TAF1L, KBTBD8, SYMPK, TRIM33, NUMA1, DAZAP1, REXO2, DIDO1, POLR2L, PHAX, MSL1, CLSPN, POLR2E, BAP1, CREBBP, USP42, EIF2D, POU2F2, TUBA3C, MIDN, MAPK8, DCTPP1, DTL, BRPF1, CCNT1, ZFR2, CREB1, UTY, SF3B3, PLA1A, CCNE1, TRIP13, PRDX1, NF2, BAZ1B, GEMIN4, PARP14, ATXN3, LMO4, MAT2A, MAT1A, POLR2B, NR3C1, KBTBD4, RBBP7, MAP7, WNK1, HELB, ZNF135, E2F3, GPN3, ABTB2, SCAI, GFI1, PIF1, ORC5, RNF126, HUWE1, FGL1, RTF1, KCTD13, TCERG1, NAE1, ZBTB8A, ARIH2, TRIM23, SLC25A13, RBM48, IP6K1, TRIM32, POLR2G, TRIM28, UCP3, ZYG11A, WDR55, DCK, ABLIM3, GRK5, BRWD1, MYBBP1A, ASB14, TBC1D4, HINFP, HSPA14, POLR1A, GINS2, IKZF1, AIFM1, AGAP1, GTF2F1, APC, MAST3, MAGEE2, LARP7, SNRNP40, WDR5B, TERF2IP, CRBN, RBM4, TMPO, ATAD3C, DYRK2, UBE2L6, DDX19B, GTF2E2, UBE2E2, SMC3, COPS3, OBSCN, POLR2J, SUPT3H, PARP12, HPRT1, HOXC4, SNRPD3, BID, TCF7L2, MAP4, PML, ANAPC2, MCM10, TDRD7, TAF1C, TICRR, POLR2I, MAGEB1, PIAS1, CDC7, NONO, PCBD1, ASB4, BTBD6, LRRC47, PPFIA1, SMARCAL1, LEF1, DLC1, RNF146, ETHE1, CSNK1A1L, ZNF639, KIAA0930, PRRC2A, TUBB3, BTBD1, PSMC2, POLA2, GREB1, HDX, SMC1A, DET1, BANF1, P2RY8, TFF1, CHTF18, BAG2, AKAP8, PADI1, RRBP1, UBE2D3, RNF144A, RNF115, ITIH5, ORC3, BACH1, CBFB, AP1B1, DCUN1D3, NEURL4, SETX, MX1, KLHDC2, CEP57L1, ZBTB10, MAST2, UBE2D2, GPN1, ZBTB33, PLEKHA8, UBB, PSMD8, HDLBP, TPX2, FRYL, KDM4A, ASB9, PLEKHO2, UGGT1, TP73, LIMS1, SRRM2, POU5F1B, ATAD5, NUCLEOLIN, UBE2W, LRRC14, ANXA6, TLN2, GPATCH4, PGA3, GINS1, INTS1, TTLL12, NEK11, NASP, EP400, ECT2, LEO1, WSB1, MAGED1, DCUN1D2, LMNB1, GPHN, WDR18, DCUN1D4, MCM6, USP17L2, ISG15, RARA, CDK2, EXD2, PELO, TRIM25, NCOA3, TAF2, SKIL, HIF1A, PARP9, MELK, U2SURP, KLHL21, UBXN1, SNW1, SNRNP200, COPS6, NRBP1, GZMA, DDA1, CCNB1, UBE2E3, SCAMP3, RBL2, SUPT5H, PGK1, DCUN1D5, HIC2, TNKS2, CENPA, SIRT6, CBX1, PGAM5, UBXN7, KLF1, ZNF24, USP8, TEX10, USB1, AGAP3, ABCF1, SSRP1, ASF1B, MACROD1, HNRNPCL1, COPS8, POLR2D, BAX, COPS2, MCRS1, AIRE, TOR1AIP2, DDX3X, CHD4, LDHB, UBE2I, RASSF1, NCOA6, TOP2A, KAT8, PLK1, RBBP5, TEP1, TIPRL, POLR1C, RAVER1, KLHL2, FKBP5, DNMT3B, GMCL1, RPAP3, PURB, CCNE2, CDK9, POU5F1, TFAM, CHRAC1, SOX30, NOP10, RABL2A, SCAF4, PHF1, AAMP, TOP1MT, TRAPPC11, RBM10, TRAIP, GGN, GPS1, KPNA2, MAP3K6, STAG1, FZR1, MAK16, PELP1, PSMD7, TNK1, TUBB4B, FUCA1, SLC25A22, PTTG1, DNTTIP1, PSME3, FAM219A, ASB17, TULP2, PCCB, PURA, KCTD10, SUPT6H, UBE2V1, APOBEC3G, ASCC2, KANK1, CAPN11, UVRAG, MAPKAP1, NFX1, UBA52, CAPRIN1, DBF4, STRBP, RCHY1, HOXA4, SSBP1, POLR1B, RNF7, IGBP1, SNAI1, HEXA, CST6, DNAJA1, TRIM37, NT5C2, GLI1, FOXP1, RBM3, ZFYVE19, ARID1A, FOXA3, RBM7, AKIRIN2, DNMT1, GZMK, ORC4, SKP2, KHSRP, NPC2, ANAPC4, RAG1, WRNIP1, ALDH7A1, DPPA4, RNF166, ETS1, ANG, YLPM1, RPS19BP1, BEND3, CHAF1B, DHX8, FBXL5, LAS1L, HORMAD1, KRT76, PSMC4, CENPB, BAZ1A, TBP, CIAPIN1, SF3A1, PBRM1, CGGBP1, CD99L2, CCDC106, WDHD1, OTC, HNRNPA2B1, LTN1, NUDT16L1, LRRC39, RICTOR, AIM2, DCAF10, POLR2C, CDK4, ORC6, POLR2K, AMOT, MEX3B, ZNF597, KPNB1, YTHDF1, ARHGEF2, CETN3, RHNO1, USP43, PSMC5, RNF20, TP53I3, KDM4B, ANKHD1-EIF4EBP3, FOXD3, CIAO1, MYO1D, NACC1, OLA1, RWDD4, NAT2, KLHL25, CHLSN, MCM3AP, DCAF16, ANP32B, KLHL20, BAAT, PDX1, RNASEH1, HECTD1, UBE2R2, PER3, ORC1, MTA1, TTI2, TAF7, BCR, LARP1, TAF3, SELENBP1, IBTK, USP5, FOXO4, WRAP53, ING1, SMARCA2, PPARG, QPCT, CABYR, ZCCHC8, FRMD6, CCDC12, MSH4, BRD8, ANAPC1, KLC3, HAP1, DNAJB1, SMC1B, RC3H1, ZNF35, MED17, DNAJA3, KIF1B, SOCS4, TFAP4, CAMKK1, CHD1L, DAB2IP, EGR1, S100A8, MYO7A, ERCC6L, FOXO3, CCDC6, STRAP, CHFR, CDK16, SPSB4, SKIC8, ADD1, CDKN2A, MSL2, GTF3C2, CASP3, EP300, LMNB2, PHGDH, CAPZA1, IRS4, UBE2D1, ZBTB32, CBX3, RNF11, MDM4, DNAJA2, HSPA9, TOP1, EXOSC7, TNFAIP2, YTHDF2, TUBA1C, STK11, ASB18, CKB, SMARCA5, PCCA, MIDEAS, POLDIP2, MTHFD2, RUVBL2, MIB1, ZFP36L2, BRSK1, ROCK1, SRPX, CTSD, SFR1, CCNT2, HMBOX1, TERF1, THRA
